Gene lists read by software from the paper's tables and supplementary files (Rummagene). Names were converted to human gene symbols, whatever the organism studied; row order is not kept.

Genes (6): CDK7 CDK4 CDK1 CDK2 CDK6 CDK5
Column: 40104_2019_361_MOESM2_ESM.docx-1-Gene
Caption: ration PCR instrument IQ5 (Bio-Rad). The qRT-PCR primers used were listed in Additional file **2**  Table S1. Oligo information. Table S2. m6A modification information of CDKs. Table S3. Information of potential MA2 targets. (DOCX 19 kb)

Paper: PMC6621992
